Paper: PMC4581235
Gene lists read by software from the paper's tables and supplementary files (Rummagene). Names were converted to human gene symbols, whatever the organism studied; row order is not kept.

Column: ijms-16-18054.nxml--Pathway
Caption: (provisional) classification of the genes involved in human mtDNA instability disorders can be attempted (**Table 1**)  Genes involved in disorders featuring mitochondrial DNA instabilitymtDNA replicationARAdultPOLG2PEO1InfantilemtDNA repairMGME1dNTPs pools maintenanceTYMPTK2DGUOKRRM2BADSUCLA2SUCLG1ABATMitochondrial dynamicsMFN2MPV17FBXL4
Genes (14): ABAT, AR, DGUOK, FBXL4, MFN2, MGME1, MPV17, POLG2, RRM2B, SUCLA2, SUCLG1, TK2, TWNK, TYMP
